Source: Rummagene, which extracts columns of genes from supplementary tables. Genes are given as human symbols even where the study used another organism, and not in the table's order.

Genes (8): ATP5PF, C2, F2, F3, F5, F7, F8, F9
Column: ISRN2014-675868.nxml--Batch_code
Caption: From results of in vitro dissolution studies (**Table 4**)  Dissolution values (% ±S.D.) of sublingual tablets of frovatriptan containing SSG 2% w/w and bioadhesive polymers in variable concentrations (n = 6)0C2F1F2F3F4F5F6F7F8F9

Paper: PMC4897358
